Paper: PMC12206826
Source: Rummagene, which extracts columns of genes from supplementary tables. Genes are given as human symbols even where the study used another organism, and not in the table's order.

Column: Data_Sheet_1.csv--GeneCards
Genes (789): CHEK2, PPP2R1A, PRNP, KRT14, CDH1, EIF4G2, CLIC4, PDK1, SIRT6, ANXA2, CD99, L1CAM, BAD, TLE5, LTA, PIK3CB, RBL2, SCRIB, CCN2, DUSP19, CFLAR, EDNRA, OAS2, RBP1, CD63, ADGRG1, HIF1A, MCL1, BUB1, NOTCH1, COL13A1, STAT1, SH3GLB1, MMP2, MST1R, ICAM1, F9, ACLY, PAK4, EEF2K, BRCA1, LTF, BCL2L1, CTNNB1, TJP1, TP63, PLG, MAP2K4, HSP90B1, RAB25, SLC2A2, BAK1, KL, TRAF2, YAP1, WNT2, IFI27, HGF, ATF2, IL17A, LPAR1, STK38, COL4A2, BRMS1, ADAMTSL1, EPO, HTRA1, INS, KLF4, ATOH8, ERBB2, TIAM1, FOXC2, ARVCF, NGF, PRKCI, GSK3B, TP73, BAX, SMAD3, PDK4, TNF, PRDX1, SIK1, CAT, NOTCH3, COPS5, SOX9, CEACAM5, TJP3, TRIM28, SEMA7A, TWIST1, RB1, KHDRBS3, PIK3R3, IGF2, ITGA8, CDK2, NRP1, FADD, CTTN, ITGB1, S1PR1, ANKRD13C, TRAF6, VEGFA, TF, RPS6KA3, LGALS3, THY1, MAP3K14, CASP7, RIPK1, IGFBP5, CBS, CD36, GRB2, NFE2L2, FLNA, EPHB6, MAOA, SORT1, CAV1, PIP5K1C, ATF4, MAPK8, RAD51B, BDNF, PML, NRAS, EDAR, PAK3, MTA1, SDCBP, HMGA1, NFKB2, BCL2, GATA6, SMAD7, HOXA10, UBAP2, ZKSCAN3, SLCO1B3, RARA, TAGLN, RAF1, GRN, PTEN, KEAP1, SNX1, PIK3R1, EFHD2, PIN1, S100A4, LAMC2, S100A11, FASLG, PTRH2, EZR, GZMB, CASP8, ITGB1BP1, CD274, DLK1, TRIM50, TGM1, CTNND1, SIK2, LGALS1, IKZF3, UBE2S, NME1, E2F1, RPS6KA1, KDR, CARD10, LATS1, BCAR1, KLF12, USP11, TLN2, CRYBA1, PON2, SNAI2, SMAD4, ITGB2, EDNRB, BRAF, VSNL1, IKBKG, IVL, PRKACA, TPP2, PPP2R2A, SCD, SPOP, TIMP1, PTK7, EP300, KRT15, CASP6, IGBP1, BIRC5, MAPK11, MTDH, ITPRIP, SPP1, SFRP1, ACTG1, CXCR1, SESN3, YWHAE, NKX3-1, BMF, EI24, ADH5, KIF2A, SEMA3A, BST2, PRKD1, CSF2, PLAT, MYH9, PBK, SRC, PHB1, ARHGDIA, IKBKE, ITGA5, PDGFRB, SPIB, SDC4, BCL2L2, ENDOG, PPME1, PRKCA, SETD2, CPEB2, RAB27A, ZNF32, NOS2, IGF1, CDCP1, PTPN3, LAMB1, DOCK1, ADCY10, MAPK10, PIK3R2, ETV7, BST1, PPP2CA, ROCK2, PPP2R2D, TGFBR2, IRX1, DLG1, MMP11, DOK2, NRF1, KRAS, CSF1R, SIRT1, IGFBP3, SHC1, CHUK, DYNLL2, MMP8, PRKCD, CTNNA1, MAP3K1, S100A7, CCN6, SIX1, PRDM1, CASP9, NAT1, FAS, BMP7, TRIP12, ELK1, EIF4EBP1, ATF5, CENPF, APOBEC3G, EEF1A1, RBFOX2, CLDN6, UBE2C, ETV4, PAK1, OLFM3, BRCA2, PLA2G1B, IL2, GLUD1, FASN, EDIL3, TBX3, SERPINE1, TSC2, PTHLH, CASP10, CLPTM1, LGALS8, CEACAM8, YWHAZ, SLC39A6, FOXA1, IL1B, MCAM, SKP2, PLAU, FBLIM1, NR4A1, NR4A3, PRDX6, CEACAM1, VPS37A, ROCK1, AR, CEACAM3, MET, MGAT5, TNFRSF12A, CLDN1, SFN, ARHGEF7, SRGN, MNX1, VTCN1, XAF1, RHOB, NAMPT, TNFRSF1A, PARP1, SERPINB5, SPINK1, PELP1, TRIM62, MDK, HMCN1, CCDC178, PDGFRA, RAC1, RACGAP1, ARHGEF28, CCND1, NDN, NFKB1, RAB5A, MOB2, FN1, LTB4R2, MAP1LC3A, BLTP2, ITGA6, MSLN, GSTP1, TLN1, IL3, PRKAA2, MMP9, ANXA5, ANGPTL2, ALDH1A1, KIF14, ATP6V1F, CCL5, NTF4, BMPR2, ITGA3, HAVCR2, THBS1, CEMIP, PHLDA2, PTK6, KRT17, BMP6, CLU, WNT5A, S100A9, SERPINB1, DUSP4, MRTFA, IQGAP1, CDKN1A, MAPK3, CCN1, FYN, PPP2R5A, DAPK2, SNAI1, PTK2, SMARCB1, ACTN4, TSG101, DIABLO, IL11, SMPD1, HK2, CXCL12, CSF3, NMU, TRIM16, RAB27B, PF4, MEGF11, PARK7, STX2, COL17A1, ITGAV, CSPG4, NEDD4L, MMP7, LAMC1, LIF, ITGB4, SNAI3, BNIP3L, MYO5A, IFI6, ITGB5, NCOA3, CLDN18, SYDE1, F2RL1, KITLG, PPM1F, PLK4, EIF2AK3, STAT3, TRIM69, GRSF1, LATS2, KRT18, TET2, SIRT3, TMEM43, MYBBP1A, CEACAM6, PRG2, ERBB4, PITPNC1, MAP2K2, FER, EGF, SALL4, HRC, BMP2, RAB1B, RELA, IL10, SLC2A1, PPARG, CCT5, CDK11B, CSNK2A1, MAVS, HTRA2, F3, CDH5, OGT, EGFR, BIRC3, SMARCE1, PLAUR, INSR, ISM1, TLE1, ITGBL1, STRN4, SIRPA, GPCPD1, PTGS2, IRS1, TGFB2, FGF2, ACP1, HSPB1, NOX4, MST1, PYCARD, CRYAB, HOXB13, DGAT2, LDHA, SNCG, XRCC5, ANGPTL4, SOD2, PRSS3, TLR3, ACTB, NR4A2, CSK, SRSF3, BCL10, CXCL14, HSPA1A, TNFSF10, WWTR1, FOXO3, RAD9A, KMT2A, VIM, PLK1, MIA, CASP2, BRD4, S100A10, MAP3K8, PDPK1, AFAP1L1, RAP1A, VASH1, LYPD1, KLF5, BSG, IL6, TGFB1, MAPK14, CDKN2A, SKP1, EHMT2, ADAM12, PAK2, MAP3K7, GSN, IDH1, BCL2L15, CLPTM1L, PPP1R13B, IL1A, ILK, CDC42, GKN1, ID2, BNIP3, LAMA1, DFFA, PTK2B, PRPF8, CDK11A, CALR, BAP1, WT1, TFAP2C, PTPN1, SESN1, CCDC80, CXCL1, CDKN1B, RACK1, FRZB, TFDP1, INHBB, PIMREG, LEF1, TRIM31, STK11, C5AR1, GLI1, NKX2-1, CD44, ABL1, GLO1, TFF3, NTF3, HTRA3, ITGA4, STAT6, BUB3, EEF1A2, GRHL2, KIF18A, LCK, BIRC2, PIK3CA, MID1, F10, SP1, MFGE8, TGFBR3, NNT, PDCD6IP, CAMTA1, VCAN, ATP2A3, EPHA2, ZEB1, LRP1, PHLDA1, NTRK1, SESN2, GPER1, PCMT1, ATP6V1H, QSOX1, ZEB2, SATB1, SGK1, SMAD1, NQO1, CYP3A4, PRKCQ, CDH2, CXADR, HRAS, TNFRSF10B, MCF2, ABHD2, ADAMTS1, SKI, RPS6KB1, CEACAM4, ABHD4, ESR2, MMP3, ETS1, RHOD, DOC2B, BMI1, NOTCH4, KHSRP, JAG1, SSX1, CTNNBIP1, MUC1, SPHK1, NADK, CD24, MAP2K1, S100A8, RAC3, TPM1, CEBPB, CASP3, ITGB3, BTRC, ID4, PTPN11, FGFR1, NTRK3, BAG4, BAG1, IRF6, CDH3, UCHL1, EGFL7, RHOC, AFP, CPT1A, EZH2, LAMA5, MUC13, DNMT1, GDF2, EDA2R, CAST, CHI3L1, NTRK2, ELAVL1, RHOA, NUMBL, IFNG, FGF1, BCL2L11, ZG16B, RHOG, PDGFB, WWP1, CBL, CDKN3, NUDT1, PXN, ADIPOQ, XDH, ONECUT1, MAPK1, HDAC6, MAD2L1, GLI2, CYCS, IL1RAP, PAK6, IL4, TCF7L2, GNE, CCAR2, UBR4, HMOX1, KDM3A, XIAP, HOXA9, PTPA, CDX2, PCNA, CRABP2, PTPN12, MARCHF2, FOSL1, ITGA2, SH2B3, CASP14, TP53, SS18, AGK, PIK3CG, TNC, AKT1, AKT3, PECAM1, TUBB3, TP53I11, ELANE, HIP1R, VCL, DAPK1, SERPINA1, JUN, CDK1, CMA1, NDRG1, ME1, NOS3, ROR1, PRP4K, OCLN, JUP, BLNK, MYC, CDC25C, USP9X, PIK3C2B, CD151, MDM2, TGFBR1, VSTM2L, BID, BIN1, WDR5, LAMB3, MERTK, PRKAA1, CXCR4, RANBP9, TUG1, WIPF1, RALGDS, VTN, SRPX2, BMP4, DAP3, PRDX4, EIF3D, IGF2BP3, ZNF304, SLPI, AKT2, GALNT4, SPTA1, CCR7, FBLN7, MTOR, MMP13, IGF1R, CTBP1, CAPNS1, ZBTB7A, RHOQ, LAMA3, CXCL8, RET, FOXP1, DUSP6, CSF1, PDCD4, NGFR, MUC4, ARHGDIB, MAP2K3, LMO3, KRT10, MPO, SBSN, LPCAT1, CRIPTO

Column: Data_Sheet_1.csv--References_20-21
Genes (20): GSK3B, CDC42, RAC1, NOX4, EGFR, PDK4, MET, PDK1, HIF1A, TWIST1, SOD2, SRC, AKT1, ZEB2, ERBB2, FAS, FADD, NRF1, PTEN, ZEB1

Column: Table_2.xlsx-Sheet1-Gene
Genes (17): PLA2G1B, CXCL12, CXCL14, EDNRB, CD24, CDH3, MAOA, MMP7, ITGBL1, CCL5, CCDC80, MDK, FRZB, TGFBR3, S1PR1, THY1, S100A8
